Source: Rummagene, which extracts columns of genes from supplementary tables. Genes are given as human symbols even where the study used another organism, and not in the table's order.

Genes (12): SMARCA4, VRK1, BRD9, NXT1, MDM2, LCK, HDAC2, PHOX2B, TRIM8, EP300, SIX1, ETV6
Column: v1.xml-Table_1-Target_Gene

Paper: PMC11571274
